Paper: PMC11595011
Source: Rummagene, which extracts columns of genes from supplementary tables. Genes are given as human symbols even where the study used another organism, and not in the table's order.

Column: ijms-25-12174.nxml-Table_5-Gene
Genes (8): ACTN4, PLCE1, NPHS2, CD2AP, WT1, TRPC6, NPHS1, KIRREL1
